Paper: PMC8293029
Source: Rummagene, which extracts columns of genes from supplementary tables. Genes are given as human symbols even where the study used another organism, and not in the table's order.

Column: fon-17-2209-s2.xlsx-Sheet1-Unnamed_11
Caption: Click here for additional data file
Genes (778): POU5F1 FAM167B PCOLCE CWH43 ID4 CLIP4 EPHA3 TNS4 FUCA2 C1orf56 UTY IFI27L2 PARM1 UPK3A FBN1 IGF1 IKZF3 VANGL2 ADAMTS6 FJX1 ADRA1A PLEKHG6 AKR1B1 SALL2 PEG10 UGT2B4 NPC1 C3orf18 PTPN21 SSTR1 MAB21L4 TENM1 CNNM1 ACSS1 MEGF6 MMP7 P2RX7 DHRS2 FRMD5 FBLN2 SLC12A4 SMARCA1 KREMEN2 GPD1 GRIK1 GRIN1 PANX3 NFATC2 ANKRD30A WLS IL10RA AMIGO2 PCDHB2 ILDR2 LRRC31 MAP1LC3A ITGA2B OR8A1 ABCA12 CAPN12 AKR1C1 SLC6A19 SAGE1 CXCL10 PCP4L1 LUZP2 SLC38A3 CSTA FCGR2A CT45A5 MAP1A TMEM205 ARMCX4 CPT1C CLIC2 PPP4R4 MAF ARHGEF25 BASP1 TMSB15B PLCD4 VIM CCDC74B ITGB4 SCNN1G DUSP6 KLB RTBDN FMR1NB DTX3 ST6GAL1 SLC4A10 RPL10L FARP1 FAM131B TTC28 AMOTL2 NEB ALDH1L2 HOXA13 SIRPA HSPB8 COL12A1 TCF4 CMTM8 NMB PARVA TNFRSF11B STUM PLD1 PRSS1 ATP8B3 CXCL11 SLC40A1 CYB5R2 SACK1A EFCAB13 FRY HOXD8 ATP2B4 KLF8 FAR2 ARC P3H3 CCSER1 RAB39A DGKK SLC15A2 SSTR2 HOXB9 LDLRAD1 ARK2C GALNT6 CCDC88B ZIC5 GALNTL6 HPCAL4 FMOD TMC8 CIMAP3 TMEM45A NAA11 ZIC3 CLEC7A ABHD1 EPDR1 ADAMTS15 PRKN LIPG CAPS2 CCDC88A FZD4 ITGB6 RGS17 ELAVL4 ABCA1 ATOH7 GDNF LRRC37A3 FAM20C MYO16 TGFB2 DUSP15 PDE4D OPRPN POPDC3 VN1R4 EPB41L2 BDKRB1 PPARGC1A MCC NYAP1 SLC16A7 ST6GALNAC1 LOXL1 STEAP4 DENND1C UNC13C ANTXR1 TMEM178B NOVA1 CSTPP1 SH3RF3 AQP9 FOXL2 GNG4 PRX LDLRAD4 P2RX2 CTNNA3 ARSA MMP17 RAET1L SHCBP1L PPP1R14C FOXL2NB SMO HS6ST2 PLEKHG1 TGFBR3L GPA33 AKR1C2 PLA1A FAM184B ESRRG CALN1 HOXB7 H4C16 LONRF3 CDC42EP1 ZSWIM5 LEPR GRIN2D CACHD1 GPR85 AUTS2 DCHS1 HTRA1 SOX6 ANKRD62 ABCB5 TRIM9 VGF PGLYRP2 KLRG2 PNMA2 KIF26A CYP4Z1 MAGEC2 LHX9 UBE2L6 PRRT4 ACSL4 CD38 SLC38A4 TACR2 ENTREP2 CCDC78 CPLANE1 GSTA1 RUNDC3B KCNH3 MINAR1 MTMR11 PCSK9 RUNX1 DDX60L PPP1R9A FBXO32 KCNJ13 SUSD5 SLC6A6 VCX MOV10L1 PPP1R42 PTPN5 H3-7 REPS2 PBX4 KLHL4 OAT CENPV INSL5 TSPAN5 RCSD1 SULF2 ARMC3 NECTIN3 CYP39A1 TXK CAVIN1 ANTXRL IL1R2 ZNF728 RNF180 MAPK13 BEX1 FMNL2 ZNF629 RBPMS RIN2 RGS1 PTGFR LRRC7 AGR2 PRSS16 PNMA3 IQCH FCGRT SH3PXD2A ECHDC1 BMP8A ID1 DYNLT4 KLHL13 PCDH20 NR4A2 KIF7 ADARB2 C8orf48 PDE6B SLC1A1 TRIB2 CPED1 MMP13 H2BC17 DNAH9 LRRC10B PIK3R5 ZFP3 NRSN2 TSPAN12 CNTN3 RAB27A TIPE1 FXYD5 SLC44A5 GRIK2 TFF1 TFPI SLC6A16 HOXA6 LDHB TGM3 RLN2 TMEM100 ACRV1 ACSL6 TYRP1 DLG2 CCL28 ARHGAP30 KCNJ2 PPP1R3G H4C8 ADRA2A TRMT9B PRSS12 SERPINH1 TRIM29 PRIMA1 SLITRK3 CTSE NHLRC4 TMEM163 KALRN TMEFF2 UGT2B17 IGSF5 OXTR S100A16 CCNJL MICAL2 OR8G3 PLA2G2F BRSK1 P2RX5 KCND2 MAJIN HOXA1 FGFR3 DOCK3 NCALD IL11 CFAP300 CDH19 VSIR GPX2 NES SPMIP4 PRDM16 CABP4 H3C4 ACOX2 AMPD3 NKX6-1 RGS16 EBF3 WNT4 SHC3 GPR179 DLGAP2 HOXA5 QRFP RDH10 UGT2B10 TNFRSF18 KCNC3 DAPK1 PDZK1IP1 PCLO LPCAT2 CNKSR1 ANK2 GBP2 ARHGAP20 CYP7A1 TENM2 POU5F1B RAI2 PLCXD3 ADAMTSL5 SP8 KCNC2 MB21D2 TFF3 ATF7IP2 GAGE1 MBOAT1 FAM167A MAGEA8 GRIN2C ARMH4 RBM44 MDGA1 DPYSL3 KATNAL2 MAGEC1 PGC CCDC141 MSI1 OR8G1 GCKR GHRL APOD AMHR2 CA14 RGL3 H2BC12 CTNNA2 CD163L1 IFITM1 CDH3 NRG4 CREB5 SNX10 HYLS1 PABPC5 MSRB3 PDE2A FHL2 FAXDC2 TUBB6 CACNA1D C3orf52 PLXND1 NTS BEND6 BHLHE41 PTPRM DPY19L1 GNMT TFR2 LRP4 TUBB4A AMH PSMB8 RHOBTB1 MYOM1 MAPK4 F5 TGFA ARID3B NPR3 APBA1 GEM NKAIN3 SLC1A3 STOM GOLGA8A TRPC1 GSAP CDKN2B LRRTM3 IFITM2 SCGB1D2 SLFN13 TMT1B ELOVL7 COXFA4L2 SRSF12 RBP7 CADM2 PLAAT4 VCX3A ATRNL1 PTPRB PCDHGB4 MCIDAS PGR LRRC8C PCED1B WT1 ST8SIA4 HTR7 ENTREP1 SEMA4G PLCH1 HOPX CNTNAP4 LRRC75A RGPD5 CD40 CD274 SH2D2A SCRN1 TAS2R20 HRH1 VWA5B1 VILL OR8G5 SPSB1 ID2 KCNQ5 CACNG4 C17orf107 GP2 ZNF257 FLRT2 PMP22 SERTAD4 ALS2CL GPLD1 SACK1E NR2F1 ERICH5 CITED1 DZIP1 MDK HOXA7 OLFM1 TLE1 NLRP14 LOX VIPR2 TRDN RGPD6 SLC16A3 ZNF785 PAK5 DNAI3 WWC2 TCERG1L FGFR2 CACNA1H DNAJC6 TSPAN8 GLIS2 RGPD2 CCDC7 RNF152 ABCC11 GASK1A RGS11 FLNA PPP1R1B PAM ROPN1B PLEKHA2 SNCAIP ZNF681 TINCR ATL1 ZNF732 ADGRL2 TNFSF13B DRP2 CD247 ASPH FLT3 CHN1 S100A10 ANGPT2 DSE CFAP91 ICAM5 MMP24 MESP2 NAIP ZC3H12B FSTL5 CNKSR2 ETNK2 CD55 SPART TAFA2 PTCH2 FOS CD8A EAF2 MAST1 OR51E2 PCDHGA7 CA9 TLE4 DDX25 KCNK9 TMEM117 RALYL MYOD1 MYH14 IL17C ACTA2 GPT COL26A1 FBXO2 LHX6 CTAG2 DLX3 ADAMTS3 EFCC1 APOBEC3F ZNF474 H2BC26 CRYM CD302 SDR16C5 CXCL13 GAD1 ZNF208 GABRE SLC34A3 PASD1 SSUH2 NAALAD2 HESX1 NHLRC1 GABRA3 LZTS1 MECOM C5orf58 RIPOR2 HERC3 UNC5A PMFBP1 GRIN3A TCEAL9 SLITRK6 HOXA3 PARP8 MAPK11 SPATA6 SPINK2 FLT4 FPR3 NRIP3 H2AC6 CUBN SACK1F ERVMER34-1 CAPN5 FAT1 C1QTNF3 FRAS1 SYNE1 BMERB1 EOMES TGM4 CNTNAP3 QNG1 ZDHHC15 ST3GAL6 BCL11B PATL2 NIM1K CRIP2 ZCWPW2 RHOBTB3 ADORA2B APOL3 KCNJ3 NRXN3 CCDC28B ZNF676 SMOC2 MBNL2 CES3 GARIN1A SYT1 RIMKLA GUCY1B1 PLXNA2 RINL GOLGA6L4 SLC51A C8orf34 KCNQ1 STAB1 BCAT1 SULT1B1 SLC5A1 KIFC3 ARHGAP31 H2BC11 PLAGL1 AKR1C3 ABLIM3 KLHL32 MYO1F TSPAN7 CHST15 KNDC1 DIO1 ARID3C PRKAA2 OPN3 SIX3 RIMS1 GBP1 AGPAT4 SH2D3A ZNF502 ARAP2 ANXA1 MAMLD1 CERS1 PARP10 RNLS LIN7A KLK2 UGT2B11 NEU4 FAM110C ELOVL2 LYPD6 ZNF648 RFX6 FUOM FGF7 HOXC12 PCDHB5 RAB33A TRHDE COL4A4 DNM3 CERK OPRK1 MICAL1 ELOVL3 CCDC191 FAM177B OR51E1 APC2 PRR4 MINDY1 PAGE1 TNFRSF19 SERPIND1 FEZF1 KRT80 ZNF492 POU4F1 PHGR1 CRACDL RASL10B CYP26A1 SLC9A3 SAMD12 ASZ1 PHTF1 THBS4 B4GALNT1 DIPK2B SPRY4 PGBD5 NSG1 MAP1B SERPINI1 LRRC75B GGT1 CREG2 HTR5A LIX1L ARHGAP22 WAS BACE2 ADGRF4 FNDC4

Column: fon-17-2209-s2.xlsx-Sheet1-Unnamed_22
Caption: Click here for additional data file
Genes (1787): FBN2 COCH TPM1 CA9 MAGEA6 KRT3 KIAA1210 ALOX15 DUSP5 PLAGL1 SKAP1 GBX2 H4C8 SP5 LYPD6 ZFP82 ERBB4 PGGT1B HCFC1R1 GJA3 ZNF519 GABRG3 STOX1 HOOK1 FNDC10 MMP10 DUSP8 KDR IQGAP2 FBLN5 RGS2 PRODH ATG12 ZBTB7C CYP2R1 DAP MYO7B DENND5B SH3GL3 CXCL5 CA7 TRABD2B MSI2 GABRG1 CRISP3 SLAMF7 SLC27A5 PCDH10 CLU IGFBPL1 PREX2 APP ZNF256 GALNT12 FGFR1 NPTXR SLC5A8 RBM11 H1-2 CEACAM3 PIK3R1 CACNG7 ADORA1 ANKRD44 PRELP CHRM3 ODC1 LYPD1 ZNF550 RAI2 IQCH PIGZ HEY1 CALCRL UAP1L1 KCTD14 CCDC68 CHST6 CLXN MRC2 NAP1L2 FAT3 ARPP21 NLGN4X SPARC ITM2A ARRB2 VSIG2 IL1RAPL2 ITGB4 CIMIP2C WDR35 PPFIBP2 ARHGAP6 AR SH3YL1 MAPK11 TUBB4A ATP6V0A4 ZNF711 DNER MAP3K15 CNTN5 TPD52L1 AOC1 SCN1B DNASE1 NOSTRIN NFATC2 JRK MSMP H2BC12 KRT6B CLYBL SLC35F2 NXPE2 BMP6 PRSS8 COL21A1 PAPSS2 SHOC1 PLCXD3 CAVIN4 TMEM171 ARHGDIG ZSCAN18 VASH1 SERPINE1 PLPP3 IRF6 STEAP1B CRB3 MAST1 STAT4 TCN1 ENG EFR3B SORBS2 ZNF311 CRABP1 SFRP1 TFCP2L1 SNRPN GRIA3 DOC2A PTPRB DYNC2H1 SLC30A3 NCF2 SACK1A HSPB8 GPM6B MLLT11 IGSF9 SERPINH1 ILDR2 BIRC3 S100A11 TMEM35A PROM2 CD99L2 CCR3 GPRASP1 MLC1 AKR1C1 ANKRD30A PRSS22 KRT6A SLC43A1 CREB5 SYNGAP1 EPGN SCUBE3 RNFT2 COL8A1 MISP UNC80 RNASE1 CYB5A GGT7 ZNF469 FLI1 ZNF682 HECW1 SERP2 CARMIL2 CDH6 ST8SIA4 TNS1 TJP3 NICN1 AP1S2 CNPY4 CAMK2N1 BIVM MAP3K12 ABCA8 ZNF460 MFAP5 ZCCHC12 LAMA3 PLXDC2 CREB3L3 DUSP4 ARHGEF38 ISM1 MMP1 NDNF KCNK15 RPS24 PRR29 F5 LMTK1 PRAC1 ZP3 CASP14 FYB1 IFI16 COL13A1 LACC1 SETBP1 FZD4 DIXDC1 ADAMTSL3 GPC3 LMX1B CACNA1H COXFA4L3 EDARADD ZBTB18 DACT1 TRPV4 PCDH20 P2RY1 KCNK5 AP3M1 C1orf116 SESN3 STEAP4 XKRX TFPI2 H3C3 ABCB11 HEG1 LDLRAP1 FYRD1 LRP1B SIPA1 SNX2 KRT37 ERLN TENM1 EPHA5 PDPN MID1IP1 MAP6D1 RASEF ZNF83 SYK CDC42BPG GIMAP6 DLL3 BACH2 AMTN FAM131B CALB2 ODAD2 DAPP1 ABTB1 ZNF345 ANK1 S1PR1 IKZF3 WNT5B ABTB3 AP1M2 CFH ANO2 EPPK1 ATM EYA2 SHISA3 CCL20 TMPRSS13 CDC42EP3 SAMD11 MFAP3L CSMD1 FKBP11 TRIM9 FRMPD3 HPGD SPOCK1 KLRG2 IGSF3 MMP28 FES CCDC88A SLCO3A1 ZNF608 ANXA10 CD207 LEMD1 TLR4 FAM107A QPRT FOXF1 RAD9B CDK15 NRXN2 DPYSL4 TREX2 FABP4 PDE10A FHDC1 KAZALD1 KRT38 MAP1B DLX5 IGFBP5 SLC44A3 UNKL RCOR2 USP51 ROBO4 GLIS3 NRBP2 GPR160 NME1-NME2 ICAM1 CAVIN2 C5orf46 DAAM1 PDZK1 HCN2 EPAS1 ICA1 GPR85 BDNF GBP4 TET1 MYT1 ZNF428 ACOT11 RASSF6 CCDC102B CCDC50 NT5DC4 SAMD5 THRB SFXN5 CFAP47 BARX2 SMIM24 LRRC10B SCD5 ITGB3 PTGS1 PANX2 CLIC3 RGMA ASPHD1 CST6 ZNF100 RAB25 TACC1 BSPRY IL33 ZNF718 CAPN5 SOSTDC1 TNFSF15 NIPSNAP3A POF1B ID4 C1orf54 UST CSRNP3 TP53INP2 CLDN8 DTX4 PLEKHA7 RUNDC3B VCAN ARHGAP24 GALC COL3A1 GLDC CBLN1 BMP3 SLC38A3 TFEC SLC16A12 PI3 DIRAS1 ZNF853 ADAM21 EHF WNT10A ACTBL2 CXCL16 SOWAHB CDH12 AKR1B10 DENND2D DNM1 PDE3B COL4A5 COLEC10 PTPRR SPTBN2 DCDC2 CDS1 C2CD2 UNC13A LRCH2 STIMATE-MUSTN1 STARD9 B3GNT4 TMPRSS15 LAMC3 TXNIP RNF148 HOXC11 MAP7D3 ZFP14 DYNC1I1 KLK5 PTGS2 SHANK1 GBP6 ASPNAT IL24 OVGP1 GRHL2 TEX15 ZNF730 TMSB15A VXN GBP1 B4GALT6 SLC9A2 TMEM200C CYP4F12 USH2A CARNS1 PABPC5 MMP17 BEX5 PTPRD PTK2 IFI44L RBM47 AGR2 LRRC23 LGR5 FRMD4B ZNF66 SLC26A4 OCLN LRRD1 GNB4 TMCO6 H2BC11 CAMK2N2 VPS35L STARD4 TTLL9 ZNF233 CTTNBP2 PLEKHH2 SOBP RTN4RL1 EPN3 AOX1 TLCD4 KLHL3 CHST2 SCPEP1 LGI2 TMEM200A FFAR4 ADAMTS1 S1PR5 ABI3BP ARHGEF25 DLK2 C1orf210 ALDH7A1 NMT2 HVCN1 C3orf80 CFAP70 TLCD3B MOSMO NPNT TLR5 OGDHL NPY1R NTSR1 S100A8 GBA2 GPR156 ZSWIM5 PTGES OSCAR DSE HLF LPAR3 RASAL1 VPS9D1 NGF ERBB3 FTCDNL1 STING1 TMEM91 ABCA2 ZMYND10 SP140 SHISAL1 RFTN2 CD34 CBLC PLPP5 GLYATL1 PORCN SLFN5 POGLUT2 HTRA1 PRRG2 AADAC CWH43 SH2B3 PIANP TNFAIP6 CCL26 EEF1AKMT3 ANKDD1A CDHR3 CREB3L1 TUB MESP1 ARRB1 CYP4V2 RBBP8NL GDF15 PLEKHA4 ISM2 EDN1 ECM1 GNA14 ADGRF4 FCGR2C C7 CDK14 LRP4 COL4A2 SLC38A11 LONRF2 ZNF671 RAD9A THSD1 TYMS ADAMTS12 PLCH1 INAVA HAPLN1 TINAG FLRT3 LRRC31 HHIPL2 ZNF790 MYEF2 CACNG8 ACHE CXCR4 EYA1 KLHDC7A GLS2 TMC4 TTYH1 VANGL2 LRRC4B ENTREP1 CNTNAP2 NPR3 ATG16L2 RNF223 KMO CAND2 DDN PLEKHG4B DUOX1 FAR2 NUDT7 GRHL3 ADGRL3 MTMR8 PAN2 FNDC5 CHSY3 PDX1 DACH1 KCNJ2 BGN THBD CCDC28A PSAP SPAG17 ARRDC4 EFEMP1 TLR2 SERPINA5 SLC44A4 S100A9 MEIS3 ZNF677 SRPX2 SLC35G2 CDH11 ALK FBXO36 NUDT3 ATP8B3 HTR2B COL17A1 SLC22A15 ZMAT1 MGAM ZNF716 PRR15L CEP170 COPZ2 MKRN2OS CYP24A1 SYTL5 FGF11 SCEL ARMCX2 XKR3 ZNF229 LIPH OVOL1 ADCYAP1 GPR17 FAM110C EGFL8 FGF2 NUPR1 NXN CP F2RL2 IQUB TMEM125 ARNT2 TMPRSS11E IKZF2 BMP7 LCK UPK3A CYP4F11 EMID1 STK32A KDF1 ZNF737 TNFRSF10C RNF39 CD70 AREG SSTR5 EPHA3 HUNK GREM1 ALPK3 MB REEP3 RUNX3 CYBRD1 GCSH PITPNM3 GPR143 ABCG4 TRMT1L MDGA2 UMODL1 PRDM8 MYOC MYPN PLEKHD1 SERINC2 TP73 STX2 ODAD4 INSL3 DRGX CHRNA1 IQANK1 RORB PIK3CA GCAT NCS1 MUC19 TPK1 B3GNT9 PLEKHB1 AP3S1 DLL4 GREB1 TMBIM4 SLC37A1 PLA2G7 S100A14 COBL MAP7D2 TMEM44 NLRP3 TUBB2B CILP2 KCNAB2 TTC28 LHX5 PBLD PITX2 BEX1 GDPD3 SACK1F LY96 CNTNAP1 ATP8A2 GKN2 PNCK ASCL5 CNTNAP5 LRMDA GRIP2 LSR ACP3 TMEM150C FER1L6 ADAM11 NPR2 RAB19 RBM20 NLGN3 HSH2D CYP7B1 KLK1 TSPAN2 TMEM37 FMN1 GIMAP2 SSC5D DCT PLEKHG4 EPS8L1 ALKAL2 BCL11B LANCL3 GAA EML6 MUC1 SLC27A1 PROS1 PCDHAC2 BCL6 FA2H REP15 FIRRM TMEM40 NRK RYR2 ENPP5 GLB1L CD33 DLGAP1 KRT78 LRRTM4 HNRNPUL2 NPL ZNF439 LAMB3 ACSL5 CSMD2 CPA6 PURG ELOVL7 SLC19A3 ZNF70 PLTP PTGIS ZNF217 RNF128 LRRIQ4 KLF7 F3 NLGN1 DZIP1 CDC50B VSTM2L TMPRSS2 COL2A1 RGS9BP AGT KRT20 SHC2 TAS2R14 TSPEAR OTOGL C9orf152 PHYKPL DGKG TINAGL1 GABRA3 ABI3 ARSG RND2 PPP1R1B CAMKV RASL11A B3GNT3 NDUFC2 AMOT ZNF569 CCDC141 MAN1C1 EIF4E3 COL27A1 SMPDL3B SLITRK2 NALF2 RAP2A PCDHB4 DUSP10 ZNF556 CCDC159 GPR68 ACCS FCGBP CADPS2 PCSK9 CADM2 SH3GL2 ABCG1 CYP51A1 ST6GALNAC1 RASL10B SPNS2 FAM174B HMBS FRG2 PCDH1 CALHM3 AWAT2 WDR27 KCNV1 REEP2 SPRY4 ZDHHC17 KCNE3 PRRG4 RGS11 DACT3 B3GALT4 PFAS GABBR2 EPSTI1 EPHA1 LUM MGAT5 ARL10 CADM1 ADAM23 TBC1D30 DRD1 FEZ2 DSP ZNF493 RPS6KA2 TTC9 SLC26A5 HTRA3 L1CAM ADGRB3 SLC25A45 SELL PADI4 TNFSF10 ZNF385B COL4A4 ANO4 TGFBI SFN ATP1B1 SNX19 PRLR CST4 VGLL3 CAMK2G ZNF607 KCNIP2 S100A3 WBP2NL PCDHB8 CYP2J2 EMILIN2 CCR1 MCF2L2 PER3 BCL2A1 ARL14 ZNF320 ZEB1 MEX3B VWA5B2 KCND1 GPRIN2 ZNF492 DLX6 SYCP2 SYNJ2 CUZD1 SLC7A2 DLL1 ADRB2 HOXB7 SHF PPP1R1C TNXB ATF3 TRPV6 ATRNL1 AK5 ZNF665 SPINK13 NECAB3 FBXO43 ST3GAL3 TRIM29 MARVELD3 SPAG9 FRMD3 STK31 DOCK4 MAOA HSD17B2 RNF144B GCOM1 FAM43A ARSL IFIH1 PPM1M ZNF254 FEZ1 TRIQK RXFP1 EIF5A2 NSG1 PF4 GJA5 SULT2B1 PARP8 GALNT14 LRRC34 COL8A2 APOBEC3G ZNF93 RNF150 CACNA2D1 MUC6 TFF3 CATSPER1 RAB17 GHR KLC3 BEX2 PRKAR2B ADAM8 JCAD LYPD6B F11R NUDT11 CACNG6 FAM3D ILDR1 FOLH1 PTPRO NWD1 PCDHAC1 NFASC DBNDD2 PF4V1 LAMA1 ALDH3B2 KRT9 PHACTR3 KCNT2 SLC15A1 ERCC2 FUT3 SLC5A3 STON2 PKDCC UPK2 IL10RA SLC4A7 FGF20 RRAGD ZBBX SEC31B H3C4 CEACAM6 H2BC21 COX7B2 BICDL2 PPP1R14C HECW2 SLC8A1 MYO5B HTR1D HSF4 KRT8 ZNF333 PLA2G4F NACAD HAGHL PDLIM2 IL1R2 NDRG4 GUCY1B1 CDKL2 HS3ST3B1 FRMPD4 DOCK3 BCHE MDFI KCNS3 NELL2 RSAD2 TSPAN9 GRPR LDB2 KDM4D KLK6 GNG7 ELF3 SHC3 DLC1 IFFO1 NRG2 HS3ST5 ADGRA2 ZNF738 ATP2C2 MUC12 CDH7 TMPRSS4 NPTX1 MFSD6 GRIN2A GPR162 FCGR2A YBX2 CYP4F3 CDA NPIPA1 MAGEH1 F2R ZNF529 PABPC4L MACROD1 SERPINB3 GPA33 LRRC15 RTL8B RGS7 GATM DUSP23 CTNNA3 SCN4B BCAT1 TACSTD2 SLC2A13 JUP MSRA CES3 ADAMTS14 TTC3 PITPNC1 TIE1 H2BC5 TRIM6 FBLN2 ANO3 FLT4 HHIPL1 KCNN4 OVOL2 DNALI1 B3GALT1 MPZL2 ZIC2 AMZ1 PLCB1 NT5E ABHD17C CUX1 POP1 KIF17 GCNT4 PKP3 C6orf132 MYO6 UGT8 STMN3 FSIP2 PTAFR SEMA3E H4C9 EGR1 FLT1 MCMDC2 CYB5R2 CRYBG2 ALDH2 TRIM31 CIMAP3 GSDMC MUC22 SEMA6D ASIC1 HLA-B VAV1 PRKD1 GULP1 ZNF382 ESYT3 NETO1 PDZRN3 MAP7 SDCBP2 MUCL3 PRSS3 ZMAT4 CNTN1 PLA2G4D ROM1 EFNB3 CHD5 PRR3 DNAH5 TSPOAP1 LMCD1 KRT75 ZNF470 PTPRG MSR1 FBN1 KIAA1958 HAS3 ZFP36 SH3D19 PWWP3B NEK3 USP12 ST6GAL1 SLC22A4 CXCL2 DCAF5 MUC16 PALM3 ELOVL2 HMGN5 CD6 ANKLE1 CD22 LRRK2 DNAJC6 SPIRE1 LSAMP NOVA2 RAB31 TBC1D2 ZNF302 SLC9A4 RFLNB ITGA4 RAB26 KCNQ1 PRDM16 AGTR1 OVCH2 GPR132 CMTM7 CNTNAP3B SYNE3 SVOPL IFI27 B3GNT5 CHRNE RNPEP IL33R SERTAD4 STARD8 ZNF626 JUNB GAL MUC5AC BAG3 MAL CSPG4 CYP2E1 ABCA6 MBL2 TNFRSF1B SCN3A OASL KLHL15 SMAD9 TBXAS1 ME3 NOS1 MDK TGM2 HEYL NR3C2 ALPG LOXL3 COL4A1 HPCA CXCL10 CAMK2B GPR4 GAB2 KYAT1 STX11 GCNT1 PCDH9 SEMA3D PLXNC1 FOLR1 FUOM PLAC8 TFAP2E STX1B CCNA1 FILIP1L APOL1 TMEM169 UTS2B MRAP2 AFF2 ARHGAP31 IRS2 H2AC6 SLC5A7 PTPRH CEP192 EPCAM PSG9 TH ZFTA ADAP1 TBCE GALNT13 PRR15 S1PR3 ZYG11A CACNA1G ATP5MC2 HMCN1 CBX7 PLAT PTX3 ZNF165 GOLGA8A TCAF2 PCNX1 TMTC1 SEMA4A SLC30A4-AS1 ADGRG2 A2ML1 SCAMP5 ASXL3 LPAR4 ARHGEF17 PDGFRA SIX2 DNAH12 POU3F2 PTP4A3 GLB1L2 RIMS2 UNC13D USP43 NRG4 ARTN KAT6B TLE4 ZDHHC15 SERPINI1 ADAMTSL4 C11orf71 SOX5 EFNB2 EPHA6 UBE2QL1 CAPS RBP4 NCCRP1 XDH BIK BCAS1 FGF1 KLRG1 OSBPL6 RASGRP3 IL32 GRIN2D C1QTNF6 ACOX2 DNAJC18 GOLIM4 JAKMIP3 ZMAT3 DLX2 KCND2 SPTBN4 ITGB8 TMT1A CRYBA2 SMIM47 LYPD3 ZBTB46 SUSD2 TTN TLCD5 TMEM229B TSPAN1 SPIN2B ZNF285 CFAP68 TLR1 CD55 DLX3 MFSD6L DMBT1 SHISA2 SOX6 HERC6 TENT5B ANTXR2 SYNGR1 FLRT1 H2AC8 JMJD7-PLA2G4B HHEX EVI2B MMP13 TNFAIP2 AFF3 FAM184B PEAR1 CMKLR2 SERPINB9 PREX1 NNMT PCDHB14 TMEM220 HYAL4 CRIM1 CHRDL1 TGFB2 SERINC4 POGLUT3 OSBP2 SCIN TFAP2B MCTP2 NRCAM ADRA1D CARD14 SLC28A1 ARAP2 ROBO3 IPCEF1 B9D1 SCNN1A CLDN22 ZNF383 EMP3 ETV5 POU2F2 MAPT ZNF253 PGF SAMD9 TENM2 ALPP CNIH2 ACER3 C1QL4 SPINT1 KPNA7 EGR2 BRINP2 ZFP28 EGFL7 LTBP1 NFKBIZ RASSF8 CCDC61 BNIPL FGD4 GNG11 ADM FGFR3 SAMD14 KCTD8 ALAD STX19 NOTCH3 AARD ACTG2 ARHGAP42 MUC5B RHOJ PCDHGA1 PTPRZ1 RBM4 GASK1B ZBED2 YPEL1 MAP2 MAGI2 PALD1 PLA2G4A PKHD1L1 CD101 MESP2 UBE2L6 MAPK13 ERP27 ST6GAL2 SH2D3A UGT1A6 TNFSF9 SLC22A17 LST1 PRR5L ACKR2 FREM2 H2BC18 HLA-DQB1 ZNF43 ITGA1 NCBP3 RTL5 PRSS16 CATSPER2 SEMA4G MYO3B TSHZ3 ARHGEF16 FLVCR2 ITGB2 CPEB1 DMD GRAMD1B ARHGAP8 PTPRS MYL10 C1S MARVELD2 LOXL4 TMEM163 TC2N MUC15 LIFR CCSER1 IL36RN AIFM2 ZNF442 FBXL7 GJB3 CLDN1 CTSF ANK2 JPH1 HOXC4 GPX2 MMP16 LZTS3 ROS1 CYP27C1 C3 C2orf15 ADM2 D2HGDH TENM3 CD164L2 COLGALT2 RNF43 IL7 PLXNA2 REG4 VIPR1 LITAF ZNF140 GRHL1 GAREM2 LLGL2 SLPI PCOLCE2 IL1RN SLC6A16 ASS1 CYP4X1 CACNA2D2 LPIN2 RARB CASZ1 KRT4 MAP1A ERICH2 ZNF610 MCOLN3 DNAH10 FREY1 SASH1 ESR1 IGF2BP1 RAB11FIP4 C1R OLFM1 ANXA5 UBE2V2 MMP3 DMBX1 GLYATL2 PAG1 CLDN7 LYST SLC14A1 SYDE1 SLC1A6 NOX5 GRB7 FURIN NTRK1 PCDHGC5 MTCL1 ANKRD29 MAN1A1 CLEC2B GJB2 MICU3 CHRNA3 MGLL PALM2AKAP2 LHPP HOXA7 SNTB1 LOXL2 SEMA6C DCLK2 SLC29A4 LAMC2 EGLN3 PLEKHG6 COL12A1 MMRN1 CERK PDE8B EFEMP2 NATD1 LRRN2 SIDT1 EXO5 GUCY1A1 PRKCG ANKRD22 PTPN5 ZNF513 OSTN MYC GRB14 MYL9 FHL1 SPRED1 FLRT2 MYRF TMC8 NEURL1 MICAL2 CABLES1 TENT5C CCDC152 ACOT4 SLC2A1 ZFP3 ASB1 PLSCR4 NCALD ANKRD36C NTN1 RIMS4 SYT14 FGFR2 DPP4 UNC5C MSI1 PRDM1 SEMA3A LIN7A BKGD TXNRD1 PATJ SLC38A2 EVPLL SEC14L4 CGREF1 SYT3 ACOXL SPRY1 MR1 LHX1 SOX8 LRRIQ1 RELL1 COX6B2 KCNJ6 RNF157 RUFY2 FXYD3 RBPMS2 EML5 NOVA1 INPPL1 NXPH3 NIPA1 B4GALNT1 PIK3C3 LRAT PLXNA4 FOXQ1 KCNMA1 AGMO IL6 TSPAN13 IL23A PTGR2 EOMES PRICKLE2 UTS2 ABCA10 OPRPN CPNE7 EPHA7 SLC13A3 RASGEF1B STS CRACD MAGEA3 ABAT PEG3 SLC25A16 ZIC5 ECI2 FAM216A SHROOM2 SUSD4 HSD17B11 RGS16 GNG2 INPP4B COQ10A MUC3A PRSS35 PROKR1 FOXRED2 TSPAN18 HIVEP2 SLAMF9 MSANTD2 TTC39A OLFML3 CALB1 RAET1L PLEKHG1 RAB39B LAMTOR4 RASSF9 ARHGAP23 CGN RGS17 CNKSR2 GLYCTK HOXA1 IGF2 H1-3 HR NLRP10 HS3ST3A1 STAC TSTD1 CALHM2 CEMIP ITGB7 MT1M LRRC7 VAX1 LAMA4 CNTNAP3 ENTPD3 TSPAN8 ADAMTSL2 KCNN3 SLC6A11 DHH TFPI PLD6 TIMP3 NDRG2 AHRR ADD2 L3MBTL1 SDC2 KRTAP2-3 HHIP MSRB3 CHI3L2 PIWIL2 PRIMA1 CTSE HSPG2 KCTD7 VAV3 GCH1 TMEM86A GABRQ CDH3 HS3ST1 ZNF804A MMP2 LRRC38 ESRP1 ENOSF1 SLC47A1 NECTIN4 VEGFA PDLIM1 SLITRK5 GPR55 BMP4 DYRK3 IL11RA SLC4A5 CCN2 SPINK6 AGAP6 CSF2 ST3GAL1 KCNK10 SIGLEC15 HOXB13 ADAM22 PDE4A LGR6 SP8 SMOC1 ZBTB3 GPR158 ANKRD36B PARM1 LMO7 EHBP1L1 UNC5B SCN2A GJB5 VWA1 P2RX6 ADAP2 PHOSPHO1 PLD5 CST1 SYT12

Column: fon-17-2209-s1.csv--Unnamed_9
Caption: Click here for additional data file
Genes (1334): UMODL1 MAN1C1 CST6 LRP4 AIFM2 LRP1B SP140 MFSD6 AMZ1 ACOXL MICU3 SEC31B SHANK1 ID4 LAMA3 DLX2 GUCY1B1 ZNF607 ZFP3 LMO7 BRINP2 ZBED2 GABRG3 IGSF3 H4C9 MMRN1 FLRT1 BEX1 IGF2 SERPINE1 SOX6 DOCK3 LMX1B ADGRA2 TBC1D2 VWA5B2 PDZRN3 FTCDNL1 PLCB1 CNTNAP5 MAGEA3 GLS2 USP43 KCNK5 PF4 PLA2G4D HLF DACH1 TSPAN13 PCDHB4 CARMIL2 MAP2 RASL11A KDR SLC22A17 RNF148 USP51 CA9 CADM1 TBCE KRT6A ATRNL1 ARRDC4 MESP2 AMTN STK32A F2RL2 PLEKHG6 TENT5B CD99L2 RNF223 CACNG7 ALDH3B2 REEP2 GJA3 H2BC21 FOXRED2 CYP51A1 GLB1L2 BMP3 CAMK2B STARD4 MUC12 F5 BEX5 AADAC SCIN CRISP3 AGT BDNF C1orf54 PEG3 ZNF345 ITGA1 KMO EPAS1 SAMD9 CD22 RSAD2 JPH1 INSL3 HS3ST3A1 LRRC15 ERBB4 SLC16A12 IL23A GRB7 PCDH1 ENG STIMATE-MUSTN1 TMEM200A CLXN TENM2 TFF3 RBM11 PSG9 LRRD1 HSPB8 FHL1 TMEM40 NCCRP1 RBP4 PPP1R1C ARSG DLC1 C2orf15 GABRG1 DMBT1 FNDC5 COL3A1 MAP1A IL6 ASS1 LCK STX19 ABCG1 TRABD2B TMSB15A EPPK1 CNTNAP3 PLEKHD1 HSD17B2 OVOL1 ACOT11 CFAP47 HOXC4 XKRX SLC35G2 VAX1 CLDN7 ABCB11 ZIC2 MICAL2 IGFBPL1 MAP7D2 SPINK6 TNFRSF10C PRSS22 BIK RASEF EPS8L1 MGAT5 GNA14 RAET1L FES CDH3 SLC2A13 ITGA4 DMBX1 EPGN SAMD11 LST1 ZNF626 BARX2 TGFB2 TFAP2B KCNQ1 CIMIP2C GPC3 TINAG EPHA5 FLT1 NOX5 CSMD2 ODAD4 OSCAR FAM131B HECW2 COL27A1 TLR2 POF1B IL1R2 AP1M2 MYO5B IL36RN HHEX COX6B2 PALM2AKAP2 PDLIM2 KRT78 GRIP2 AGR2 SPOCK1 PF4V1 PRR29 DLX5 FYB1 MAGEA6 LGR6 TSTD1 ZEB1 ADAM8 COL8A2 ATF3 KYAT1 DCT RAB39B DACT1 CRYBA2 GALC GCNT1 PCDH9 EPHA3 FBN1 PDE10A FOLH1 TSPAN8 CDH12 SMIM47 ZNF469 RIMS2 C3 ZFP36 ESRP1 CST4 PI3 SLC14A1 MAGI2 LOXL4 PPP1R1B ESR1 AREG PTP4A3 FAM110C PTPRB SYDE1 PABPC5 ISM1 EXO5 DHH CHST2 LRCH2 LRAT CADPS2 TLE4 CDA GDF15 LRRC10B AMOT NR3C2 CYP2J2 DNAH12 ADAM23 PTGES TTYH1 TREX2 SOBP CNTN1 S1PR1 ZNF730 FLVCR2 EGFL7 FLI1 GREM1 TBXAS1 ITGB8 COL21A1 ZNF43 NTN1 PTGS1 ZNF790 IFFO1 RGS9BP VWA1 ZNF100 FAM184B FGFR3 TLR4 CCDC68 LY96 UPK2 MYO7B ZYG11A HOXC11 CCDC152 CAPS TRMT1L TGFBI HTR1D GRB14 RGS16 H2BC12 TRPV6 ALPP TUBB2B ARHGEF16 SLC4A5 NTRK1 BNIPL SCN1B KCNV1 IFI27 TENT5C TMPRSS13 RNF144B ZNF608 CSPG4 NPL KRTAP2-3 ABCA10 ADAP1 STON2 HOXB13 ELF3 HOXB7 NOSTRIN ALDH2 AGTR1 CGN SHF UPK3A SLC1A6 HOXA1 UGT1A6 APOL1 LHX5 ERLN GNG7 VAV3 AFF3 SERTAD4 LRMDA HUNK NRK SLC9A4 FAM174B MAPK13 ANXA10 LUM CNTN5 PCDHGC5 FA2H IGSF9 GABRA3 ACHE CDH6 EYA2 SLFN5 ZNF711 ZNF716 HR SLC6A11 GPX2 CASP14 CDC50B CAMK2N1 ZSCAN18 PTGIS SKAP1 SAMD14 PLSCR4 CSF2 SLAMF7 BCAS1 SVOPL ZBTB18 STX11 PROM2 ABHD17C SHOC1 PALM3 DRD1 THBD OVOL2 ILDR1 ZNF853 LSR COL2A1 ADAMTS1 B4GALT6 SLC9A2 EDARADD LYPD3 ACER3 EGLN3 MYO3B CLEC2B ALKAL2 PREX2 IKZF3 CALHM3 RNF150 ASXL3 IL33 DNM1 VXN ZP3 ARHGAP6 PRLR PLCXD3 WBP2NL SLC44A3 OTOGL SYT3 PDGFRA HMCN1 SOX5 EFEMP1 HAPLN1 C5orf46 TSPAN1 LYPD6B SSTR5 COX7B2 CD55 ELOVL7 SDCBP2 TMTC1 TMEM163 ADAP2 GPR160 FABP4 RRAGD NCF2 KLK1 F3 NALF2 FLT4 TSHZ3 HCN2 HPGD C1orf116 CARNS1 PTPRG FXYD3 RNF128 PRSS8 UTS2 ELOVL2 TBC1D30 SLC30A3 STAT4 TLR1 IKZF2 CRB3 IQUB GPR68 AOC1 S100A14 AFF2 HYAL4 RIMS4 ATP6V0A4 LPIN2 ENTPD3 GPA33 SLC38A11 CHSY3 FAM107A CRACD NRG2 CD34 SCN4B NUDT7 FHDC1 PRRG4 B3GNT4 S100A11 OLFM1 ANK2 SLC47A1 TTLL9 GABRQ STMN3 RASSF9 CREB3L3 SUSD4 PLXNA2 ZNF439 S100A8 SLC13A3 SH2D3A SERPINA5 TMC4 MFSD6L SLCO3A1 NLRP3 RORB CD101 HS3ST3B1 NACAD ANK1 PITPNM3 KRT20 ZNF385B SH3GL3 ZNF66 MUCL3 SH3YL1 CYP7B1 RFTN2 DNAJC6 KLHDC7A USH2A C1QTNF6 UNC5B SP8 INAVA H1-3 EGR2 NT5DC4 PLAC8 ZCCHC12 H2AC6 F2R AWAT2 OSTN ACTG2 SCN3A ERICH2 STS PCDHGA1 BMP6 NLRP10 DGKG PURG SLC7A2 ISM2 RASGEF1B SEMA3E SLC19A3 KCNJ6 TTC9 FGFR2 CAMKV ARL14 TNS1 GPRIN2 RASGRP3 TMEM150C MARVELD2 SCAMP5 GCOM1 HHIP EPN3 RAI2 ST6GAL2 KLC3 ADAMTSL4 GRHL2 ZNF311 SACK1A CRABP1 HPCA TMEM35A KLF7 PALD1 CCSER1 MFAP3L TLCD5 FGD4 MUC6 TNFAIP2 STEAP1B DBNDD2 ADAMTS12 ERP27 SFRP1 FSIP2 ALPG B3GNT3 CERK SLC22A15 CXCR4 TNXB FRMD3 TXNIP KLRG2 DAPP1 HVCN1 SAMD5 KCNJ2 NXPE2 TPD52L1 ZNF492 SLC25A45 PIANP FCGR2C ADAMTSL2 PTAFR NXPH3 ARHGAP24 KCNE3 VANGL2 NFATC2 EPHA1 SULT2B1 FFAR4 LDLRAP1 BCHE LLGL2 PRICKLE2 SH3GL2 MUC3A KLK6 FAR2 FILIP1L ALPK3 MB DPYSL4 KCNT2 PRDM1 TMEM86A NTSR1 HHIPL2 MLLT11 COL4A4 RTN4RL1 TLCD3B ABTB3 FLRT2 H2AC8 CXCL16 SETBP1 ADGRG2 FCGBP CTSE SCEL KCNK10 NOTCH3 TNFSF10 SLC37A1 ADAM11 EGFL8 DSE MDGA2 IGF2BP1 TFPI ZDHHC15 RND2 CCDC141 ZIC5 OCLN FBXL7 CD70 CYP4F12 SLITRK5 PCSK9 ICAM1 SERPINI1 IL33R C7 CD6 CAVIN2 ANO4 SFN S100A9 PDX1 COLEC10 MTMR8 PLPP3 SHISAL1 B3GALT1 GJB3 TGM2 CDH7 RYR2 ABCA6 PLA2G4F MMP2 ZNF285 GRAMD1B ZNF165 EML5 HS3ST1 KCTD8 TMPRSS2 ZNF93 ITGB4 CNTNAP3B HLA-B SYNE3 ABI3 NWD1 CDC42EP3 HECW1 PTPRZ1 SEMA3A TSPEAR PLEKHG4B NGF TTC39A DYNC1I1 NOS1 LACC1 KDF1 RGS11 CYB5A PLXDC2 EPSTI1 MLC1 SLC26A5 SPRY4 ADAM22 ROM1 PLAGL1 RAB19 MUC1 DSP PRRG2 UNC13D RUNDC3B NCALD SNX19 NPR3 INPP4B CLIC3 COPZ2 FREM2 ADGRF4 ZNF253 ARMCX2 HOXA7 MYEF2 OLFML3 GASK1B CYP27C1 SHC3 CHRNE KRT38 SRPX2 CTTNBP2 NPNT STEAP4 RXFP1 HSH2D ATP8A2 GPR158 CDK15 FRMPD3 EPHA7 PROKR1 PRR5L LAMC2 AKR1C1 CEMIP FIRRM DNALI1 ANO2 PKP3 GPR132 LMCD1 WNT10A LHX1 VGLL3 SLC28A1 PADI4 NPY1R SNX2 PKDCC ZNF470 DRGX MSMP CATSPER2 SMIM24 WDR35 H2BC18 TFAP2E H2BC5 PDPN ATG16L2 ICA1 TUBB4A TH OASL MMP13 KRT8 VAV1 MUC15 LGR5 ANKRD36C KRT4 SPTBN4 MUC22 C9orf152 MR1 LSAMP HLA-DQB1 SLC38A3 KCNK15 H3C4 ECM1 CACNA1H DUSP23 SP5 CHI3L2 FOXQ1 KCTD14 LITAF ZMAT4 VCAN SERINC2 GALNT12 CACNA1G CLDN1 PLEKHH2 ACSL5 CCNA1 P2RY1 BEX2 ZNF493 ARTN PRR15 LDB2 PTX3 COL8A1 MSR1 KPNA7 NRXN2 ENPP5 PLD5 LIPH HAS3 CYP4F3 NPTX1 GPR55 GLYATL1 IGFBP5 GPR4 RELL1 IPCEF1 BCAT1 RNASE1 GJB5 FGF1 FGF20 MGAM ESYT3 KCNN3 IL10RA DUSP10 IL1RAPL2 MISP PHOSPHO1 BICDL2 FZD4 DUOX1 SIGLEC15 KCNIP2 ILDR2 RARB PRELP TMPRSS15 COXFA4L3 TMC8 ZNF140 ADAMTS14 RAB25 SLC26A4 RTL5 JUNB GRIA3 LGI2 ITGB7 TMEM37 HTR2B LANCL3 ZNF665 FCGR2A ARHGDIG LYPD1 MRC2 CWH43 CYP2R1 MEIS3 RAB17 SERINC4 TIE1 IL32 ITGB2 SPARC ZBTB7C PATJ CHRNA3 ATP2C2 CALHM2 C1S EDN1 NELL2 TNFSF15 ARHGAP8 VSTM2L FREY1 NRCAM ZFP82 CNTNAP2 SLC4A7 LRRC34 GSDMC CP GCH1 SHISA2 ROS1 DENND2D VPS9D1 SCNN1A CBLC CCL20 RBBP8NL BIRC3 EVPLL GPR85 C1R NUDT11 VSIG2 PKHD1L1 TTN FER1L6 THRB LEMD1 YBX2 NRG4 SOWAHB PTPRR NLGN3 SPNS2 ADM VIPR1 APOBEC3G XKR3 DUSP8 ANKRD44 DNAH10 CTSF MUC16 B3GALT4 IFI16 MKRN2OS FBLN2 IRS2 RCOR2 TMPRSS11E SMPDL3B ERBB3 GDPD3 CCR3 ATP1B1 TRIM31 SLC30A4-AS1 ST6GALNAC1 TNFSF9 UTS2B CMKLR2 GJB2 MMP10 ASCL5 TPM1 CYP24A1 ZFP28 GIMAP6 ZBBX MMP3 IFI44L CAPN5 LRRC38 SHROOM2 SYK VEGFA PORCN HEYL ST6GAL1 STK31 CILP2 SHC2 PTPRD CXCL5 TFCP2L1 NOVA2 ARSL LRRTM4 USP12 EIF4E3 FUT3 SYTL5 STAC TMEM169 PNCK PRODH S1PR3 KCND2 CYP4F11 PARP8 ABCA8 ZNF737 ZNF738 CABLES1 EGR1 MYO6 WNT5B MPZL2 PLXNA4 TMEM125 TSPAN2 MYRF P2RX6 NETO1 SLC44A4 UBE2QL1 CALB2 MBL2 CFH MCTP2 GBP4 ITGB3 PAG1 L1CAM PPP1R14C ARL10 UNC80 MYPN GBP6 JUP HHIPL1 CADM2 NPR2 RNF39 GREB1 BGN CLDN22 MMP28 PCDHB8 IL24 PLEKHA7 CACNG8 NSG1 CALB1 FRMPD4 CCDC50 ANKRD30A MAGEH1 ARHGEF38 SORBS2 FRG2 NNMT SPINT1 ITM2A LYST RNF43 ANO3 MCF2L2 RHOJ LRRC4B CD164L2 CPA6 CASZ1 DLX6 MAP7D3 MESP1 TRIM6 DNAH5 ADGRL3 HERC6 MMP1 CXCL10 BSPRY PITX2 H3C3 EPCAM CD207 PHACTR3 ADAMTSL3 SELL SCUBE3 SLPI NLGN1 SACK1F KRT75 COL17A1 DCAF5 ACP3 CA7 KRT3 CLDN8 PTPRO MYL10 CHRM3 AGMO RBPMS2 CARD14 TRIM9 DLL1 CDKL2 TLR5 TMEM171 CLYBL SLITRK2 PLA2G4A MUC5AC DLX3 SLC5A8 GIMAP2 PRDM8 GPR17 PRDM16 GPR143 CHRDL1 MCMDC2 CPEB1 MT1M MSI1 FURIN ZNF682 POU3F2 MFAP5 FOLR1 PLEKHA4 GPR162 LMTK1 AKR1B10 PARM1 ABAT PRSS16 CNIH2 TIMP3 DUSP5 PTGS2 LRRC31 GABBR2 LAMA1 EHF CYP2E1 RGS17 CXCL2 TFEC QPRT PDE3B MDFI RASAL1 SLC8A1 ADAM21 ANKRD22 CYB5R2 MAP7 GUCY1A1 SESN3 ZMAT1 BMP7 HOOK1 ZNF229 CHD5 FLRT3 ST8SIA4 IQANK1 C1orf210 CEACAM3 NLGN4X F11R ZNF428 REG4 CYP4X1 GRHL1 ADORA1 PRIMA1 OVGP1 PLEKHG1 RPS6KA2 UNC5C GALNT13 RASSF6 B4GALNT1 AARD DLGAP1 SMOC1 CYP4V2 PDE4A C3orf80 CHRNA1 KRT37 CEACAM6 DMD TCAF2 TC2N MARVELD3 TNFAIP6 TCN1 OPRPN PWWP3B PRKCG SDC2 SHISA3 CCN2 GLYATL2 BMP4 FEZ1 TINAGL1 ADCYAP1 LAMC3 SERP2 CSMD1 UNKL GALNT14 IQGAP2 RBM47 TMT1A CIMAP3 IRF6 TJP3 NFASC OVCH2 H2BC11 CACNG6 ADGRB3 MID1IP1 MRAP2 MYOC RAB11FIP4 PTPN5 EMID1 IFIH1 STARD8 MAOA SLC2A1 LAMB3 KCNS3 SERPINB3 OSBP2 CBLN1 H4C8 ZNF718 KLK5 CST1 PLEKHB1 TLCD4 NECTIN4 XDH TMPRSS4 LPAR4 ARPP21 CHST6 GLIS3 GRHL3 SLC5A7 MUC19 KIAA1210 H1-2 CDS1 RFLNB LYPD6 ENTREP1 SSC5D SLC15A1 DNER LRRC7 ACKR2 SEMA4A CDHR3 CDK14 EFNB2 DCDC2 C6orf132 RGMA ARNT2 GCNT4 TSPAN18 DAAM1 SPAG17 MAL CYBRD1 DTX4 CRYBG2 CD33 DZIP1 ACOT4 HS3ST5 GATM SERPINH1 FOXF1 PGF AHRR TACSTD2 AR MUC5B FAT3 PRR15L ZNF556 ABCG4 FNDC10 CDC42BPG FAM3D TRIM29 EVI2B LRRIQ4 NATD1 FMN1 MCOLN3 TMEM91 LIN7A A2ML1 KRT9 PDZK1 NDNF COBL ALK PCOLCE2 UNC13A ARAP2 DOC2A IL1RN ALOX15 SOSTDC1 RNPEP PIWIL2 SLAMF9 GRIN2A TEX15 PLA2G7 GBP1 AK5 CCR1 RBM20 TP73 KRT6B ACTBL2 LOXL3
